Paper: PMC6545340
Gene lists read by software from the paper's tables and supplementary files (Rummagene). Names were converted to human gene symbols, whatever the organism studied; row order is not kept.

Column: mv-v25-255.nxml--Gene
Caption: amplification of 21 human gap junction channel genes were designed using Beacon designer V7.9 (**Table 1**)  Sequences of primers used for amplification of 21 human gap junction genesGJA1GJA3GJA4GJA5GJA8GJA9GJA10GJB1GJB2GJB3GJB4GJB5GJB6GJB7GJC1GJC2GJC3GJD2GJD3GJD4GJE1GAPDH
Genes (22): GJA4, GJD4, GJA5, GJC3, GJA9, GJA3, GJC1, GJA10, GJB4, GJB3, GJB2, GJB5, GJB7, GJB6, GJC2, GAPDH, GJD2, GJA8, GJA1, GJB1, GJD3, GJE1
